Paper: PMC13415529 (part 1 of 2)
Gene lists read by software from the paper's tables and supplementary files (Rummagene). Names were converted to human gene symbols, whatever the organism studied; row order is not kept.

Column: 41467_2026_73882_MOESM4_ESM.xlsx-MS_analysis-Gene_name
Genes (1439): AAK1, AARS1, AASDHPPT, AATF, ABCE1, ABCF1, ABI1, ABI2, ACACA, ACACB, ACIN1, ACLY, ACO1, ACP1, ACTA1, ACTB, ACTG1, ACTL6A, ACTN1, ACTN4, ACTR1A, ACTR2, ACTR3, ADAR, ADD1, ADNP, ADSL, AFDN, AFF4, AFG2A, AFTPH, AGFG1, AHCTF1, AHCY, AHNAK, AHNAK2, AHSA1, AIMP2, AIP, AKAP12, AKAP13, AKAP8, AKAP8L, AKAP9, ALCAM, ALDOA, ALDOC, ALMS1, ALYREF, AMPD2, ANKHD1, ANKRD17, ANLN, ANP32A, ANP32B, ANP32E, ANXA1, ANXA11, ANXA2, ANXA4, ANXA5, ANXA6, ANXA7, AP1G1, AP2B1, APEH, APEX1, API5, AQR, ARF4, ARFGAP1, ARFGEF1, ARG1, ARHGAP29, ARHGAP5, ARHGDIA, ARHGEF2, ARHGEF40, ARID1A, ARID1B, ARID2, ARID4B, ARK2N, ARVCF, ASAP1, ASCC3, ASNS, ASPSCR1, ATAD2, ATG3, ATG4B, ATIC, ATN1, ATP1A1, ATP5F1A, ATP5F1B, ATP6V1A, ATXN2, ATXN2L, AZGP1, BAG2, BAG3, BAG4, BAG5, BAG6, BAIAP2L1, BAX, BAZ1B, BAZ2A, BBX, BCAR1, BCAS2, BCCIP, BCL9, BCL9L, BCLAF1, BEND3, BICD2, BID, BIRC6, BLMH, BOD1L1, BOP1, BPTF, BRAT1, BRD10, BRD2, BRD4, BRD8, BUB3, BUD13, BZW1, C11orf58, C5orf22, C9orf78, CACUL1, CACYBP, CAD, CALB2, CALD1, CALM2, CALML5, CALR, CALU, CAMK1, CAND1, CANX, CAP1, CAP2, CAPN1, CAPN2, CAPNS1, CAPRIN1, CAPZA1, CAPZB, CARS1, CASK, CASP14, CASP3, CAST, CAT, CAV1, CAVIN1, CBX3, CCAR1, CCAR2, CCDC186, CCDC6, CCDC86, CCDC88A, CCNK, CCNT1, CCT2, CCT3, CCT4, CCT5, CCT6A, CCT7, CCT8, CD2AP, CD2BP2, CD44, CDC37, CDC5L, CDCA2, CDK11A, CDK12, CDK5RAP2, CDK6, CDKN2AIP, CDSN, CDV3, CELF1, CENPB, CENPF, CEP131, CEP170, CEP85, CFL1, CHAMP1, CHD1, CHD4, CHD6, CHD8, CHERP, CIAPIN1, CIC, CIP2A, CKAP4, CKAP5, CKB, CLASP1, CLASP2, CLIC1, CLIC4, CLINT1, CLIP1, CLIP2, CLSPN, CLTA, CLTC, CLUH, CNN2, CNN3, CNOT1, CNOT12, COL1A1, COL1A2, COL6A1, COPB1, COPS3, CPNE1, CPNE3, CPOX, CPPED1, CPSF1, CPSF3, CPSF6, CPSF7, CREB1, CREBBP, CRKL, CRYBG3, CSDE1, CSE1L, CSNK2A1, CSRP1, CSTA, CSTF1, CSTF2, CSTF3, CTBP1, CTBP2, CTCF, CTDP1, CTDSPL2, CTNNA1, CTNNB1, CTNNBL1, CTNND1, CTPS1, CTSD, CTTN, CTTNBP2NL, CUL2, CUL3, CUL4A, CUL4B, CUX1, CWC22, CWC27, CWF19L1, CYFIP1, CYFIP2, CYP51A1, DAXX, DBN1, DBNL, DCAF1, DCD, DCTN1, DCTN2, DCTN4, DDB1, DDB2, DDOST, DDX1, DDX17, DDX18, DDX21, DDX27, DDX39A, DDX39B, DDX3X, DDX42, DDX46, DDX5, DEK, DENR, DFFA, DGCR8, DHX15, DHX16, DHX38, DHX9, DIAPH1, DIDO1, DIS3, DLG1, DLGAP5, DNAJA1, DNAJC7, DNAJC8, DNAJC9, DNM1L, DNM2, DNMBP, DNMT1, DNTTIP2, DOCK7, DPF2, DPP3, DPYSL2, DPYSL3, DSC1, DSG1, DSG2, DSP, DST, DSTN, DUT, DYNC1H1, DYNC1LI1, EBNA1BP2, ECE1, ECPAS, EDC4, EEA1, EEF1A2, EEF1B2, EEF1D, EEF1G, EEF2, EFHD2, EFL1, EFTUD2, EGR1, EHD4, EIF2AK2, EIF2S1, EIF3A, EIF3B, EIF3C, EIF3E, EIF3F, EIF3G, EIF3J, EIF3L, EIF4A1, EIF4A2, EIF4A3, EIF4B, EIF4ENIF1, EIF4G1, EIF4G2, EIF4H, EIF5, EIF5A, EIF5B, ELAVL1, ELOA, ELP1, EMD, EMSY, ENO1, EP300, EPB41L2, EPB41L3, EPHA2, EPRS1, EPS15, EPS15L1, EPS8L2, ERC1, ERCC6L, ERO1A, ERP29, ERP44, ESF1, ESYT1, ETF1, EWSR1, EXOSC10, EYA3, EZR, FADS2, FAF1, FAM114A1, FAM120A, FAM50A, FANCI, FASN, FBXO22, FDPS, FEN1, FHL1, FHL2, FIP1L1, FKBP10, FKBP15, FKBP4, FKBP9, FLII, FLNA, FLNB, FLNC, FMC1, FN1, FNBP4, FOSL1, FOSL2, FOXK1, FRYL, FSCN1, FTO, FUBP1, FUBP3, FUS, FXR1, G3BP1, G3BP2, G6PD, GABPA, GALE, GANAB, GAPDH, GAPVD1, GART, GATAD2A, GATAD2B, GBE1, GBF1, GCC2, GCLC, GCN1, GDI2, GEMIN5, GFPT1, GIGYF1, GIGYF2, GIPC1, GLO1, GLRX3, GMPS, GNAI2, GNAI3, GOLGA2, GOLGA3, GOLGA4, GOLGB1, GOT2, GPATCH1, GPATCH4, GPD2, GPHN, GPKOW, GRIPAP1, GSDMA, GSDME, GSPT1, GSR, GSTO1, GSTP1, GTF2E1, GTF2F1, GTF2F2, GTF2H1, GTF2I, GTF3C1, GTF3C4, H1-0, H1-2, H2AC20, H2AX, H2BC15, H3-3B, H4C1, HAL, HARS1, HAT1, HAUS6, HBA2, HCFC1, HDAC1, HDAC2, HDGF, HDGFL2, HDLBP, HEATR1, HECTD1, HERC4, HEXIM1, HGS, HIP1R, HIRIP3, HK1, HMG20A, HMGB1, HMGB2, HMGCS1, HMOX2, HNRNPA0, HNRNPA1, HNRNPA2B1, HNRNPA3, HNRNPAB, HNRNPC, HNRNPD, HNRNPDL, HNRNPF, HNRNPH1, HNRNPH2, HNRNPH3, HNRNPK, HNRNPL, HNRNPM, HNRNPR, HNRNPU, HNRNPUL1, HSF1, HSP90AA1, HSP90AB1, HSP90B1, HSPA1B, HSPA4, HSPA5, HSPA6, HSPA8, HSPA9, HSPB1, HSPD1, HSPH1, HTATSF1, HTT, HUWE1, HYOU1, IARS1, ICE1, IDH1, IGBP1, IGF2BP2, IGF2BP3, IGF2R, IK, IKBIP, IKBKG, IL18, ILF2, ILF3, ILKAP, IMPDH1, IMPDH2, INCENP, INF2, INTS1, IPO4, IPO5, IPO7, IPO9, IQGAP1, IREB2, IRF2BP1, IRF2BP2, IRF2BPL, IRGQ, IST1, ISY1, ITGA2, ITGA3, ITGB1, ITPRID2, IWS1, JMJD1C, JPT2, JUN, JUNB, JUND, JUP, KDM1A, KDM3B, KHDC4, KHDRBS1, KHDRBS3, KHSRP, KIAA1217, KIAA1671, KIF11, KIF13B, KIF23, KIF2A, KIF2C, KIF4A, KIF5B, KLC1, KLC2, KLC4, KNL1, KPLCE, KPNA2, KPNA3, KPNA4, KPNA6, KPNB1, KRI1, KRT18, KRT19, KRT2, KTN1, LAMB1, LAMC1, LAMP1, LANCL1, LANCL2, LARP1, LARP4, LARS1, LAS1L, LASP1, LCN1, LDHA, LDHB, LEO1, LGALS1, LGALS3, LGALS7, LIG1, LIG3, LIMA1, LIMCH1, LIMS4, LLGL1, LMNA, LMNB1, LMNB2, LMO7, LNPEP, LOC102724594, LPP, LRP1, LRPPRC, LRRC59, LRRFIP1, LRRFIP2, LTA4H, LTF, LTN1, LTV1, LUC7L3, LUZP1, LYAR, LYZ, MACF1, MAD1L1, MAGEA4, MAGEB2, MAGEC1, MAGED2, MAP1A, MAP1B, MAP3K4, MAP4, MAP7D1, MAPK1, MAPRE1, MASTL, MAT2A, MATR3, MAVS, MCCC1, MCM2, MCM3, MCM4, MCM5, MCM6, MCM7, MCMBP, MDC1, MDH2, MDN1, MED1, MED12, MED13, MED15, MEF2D, METAP1, METTL3, MFAP1, MGA, MIA2, MIA3, MIDEAS, MIER1, MKI67, MLH1, MOV10, MPHOSPH10, MPRIP, MRE11, MSH2, MSH6, MSN, MTA2, MTCH2, MTCL1, MTHFD1, MTREX, MYG1, MYH10, MYH14, MYH9, MYL6, MYO1C, MYO9B, NAA15, NAA30, NAB1, NAF1, NAGK, NAMPT, NAP1L1, NAP1L4, NAPG, NASP, NCAPD2, NCAPG, NCAPH, NCBP1, NCBP3, NCCRP1, NCOA1, NCOA3, NCOA5, NCOR1, NCOR2, NCSTN, NDC80, NDRG1, NECTIN2, NEDD4L, NELFA, NELFCD, NELFE, NES, NEXN, NF1, NFAT5, NFIC, NFKB2, NFYA, NFYC, NIBAN2, NIPBL, NME1, NMT1, NNMT, NOL8, NOLC1, NONO, NOP58, NOVA2, NPEPPS, NPLOC4, NPM1, NR3C1, NRDC, NRF1, NSD3, NSFL1C, NSRP1, NSUN2, NT5DC1, NUCLEOLIN, NUDC, NUDCD1, NUDT21, NUDT5, NUF2, NUFIP2, NUMA1, NUP153, NUP155, NUP205, NUP214, NUP43, NUP50, NUP62, NUP85, NUP98, NXF1, OCIAD2, OGFR, OGT, OLA1, OTUB1, OTUD5, P4HA1, P4HB, PABPC1, PABPC4, PABPN1, PACSIN2, PAF1, PAICS, PAIP1, PAK1, PALLD, PALM2AKAP2, PAPSS1, PARD3, PARN, PARP1, PAXBP1, PBK, PBRM1, PC, PCBP1, PCBP2, PCCA, PCF11, PCM1, PCMT1, PCNA, PDCD11, PDCD6, PDCD6IP, PDE4DIP, PDIA3, PDIA4, PDIA6, PDLIM4, PDLIM7, PDS5A, PDS5B, PEAK1, PEBP1, PEF1, PELP1, PEPD, PES1, PFAS, PFKP, PFN1, PGAM2, PGD, PGK1, PHACTR4, PHAX, PHF3, PHGDH, PIGR, PIK3C2A, PIP, PITPNB, PKM, PLCB3, PLCG1, PLEC, PLEKHO2, PLIN3, PLOD2, PLOD3, PLPBP, PLRG1, PLS3, PML, POGZ, POLA1, POLD1, POLE, POLR1A, POLR1C, POLR1E, POLR2A, POLR2B, POP1, POTEE, PPA1, PPFIBP1, PPIA, PPIB, PPID, PPIE, PPIL4, PPM1G, PPP1CB, PPP1R10, PPP1R11, PPP1R12A, PPP1R18, PPP1R7, PPP1R9A, PPP1R9B, PPP2CA, PPP2R1A, PPP2R2A, PPP2R5E, PPP4C, PPP4R1, PPP4R2, PPP4R3A, PPP5C, PPP6R2, PPP6R3, PQBP1, PRCC, PRDX1, PRDX2, PRDX4, PRDX6, PREP, PRIM2, PRKAA1, PRKCSH, PRKDC, PRMT1, PRMT5, PRPF19, PRPF31, PRPF4, PRPF40A, PRPF6, PRPF8, PRR12, PRRC2A, PRRC2B, PRRC2C, PSMB5, PSMC2, PSMC3, PSMC6, PSMD1, PSMD11, PSMD12, PSMD13, PSMD2, PSMD4, PSMD5, PSMD6, PSMD9, PSME1, PSME2, PSME3, PSME3IP1, PSME4, PSMF1, PSPC1, PTBP1, PTGS2, PTPA, PTPN1, PTPN11, PTPN12, PTPN2, PTPN23, PUF60, PUM1, PUS1, PUS7, PXN, PYGB, QKI, QRICH1, QSER1, R3HDM1, RAB11A, RAB5C, RAB7A, RABEP1, RABGAP1, RAC1, RACK1, RAD23B, RAI14, RALY, RAMAC, RAN, RANBP1, RANBP2, RANBP3, RANBP9, RANGAP1, RARS1, RB1, RBBP4, RBBP6, RBBP7, RBFOX2, RBM10, RBM12, RBM12B, RBM14, RBM15, RBM17, RBM19, RBM25, RBM26, RBM27, RBM39, RBM4, RBM5, RBM6, RBM8A, RBMX, RCC2, RCN1, RCOR1, RECQL, RECQL4, RELA, REXO2, RFC1, RFC2, RFC3, RFC4, RFX1, RIF1, RING1, RIPK1, RNF20, RNF213, RNF214, RNF25, RNF40, RNH1, RNMT, ROCK1, ROCK2, RPA1, RPA2, RPAP1, RPAP3, RPL4, RPN1, RPRD1B, RPRD2, RPS12, RPS3, RPS3A, RPS4X, RPS6KA3, RPSA, RRBP1, RRM1, RRM2, RRM2B, RRP12, RRP9, RSBN1, RSF1, RTCB, RTF1, RTF2, RTN3, RTN4, RTRAF, RUVBL1, RUVBL2, S100A7, S100A8, S100A9, SAE1, SAFB, SAFB2, SAMD4A, SAMD4B, SAP130, SAP30BP, SART1, SART3, SBSN, SCAF11, SCAF4, SCAMP3, SCN11A, SCRIB, SCRN1, SEC16A, SEC24A, SEC24B, SEC24C, SEC24D, SEC31A, SEPHS1, SEPTIN10, SEPTIN7, SERBP1, SERPINB12, SERPINB3, SERPINB8, SERPINH1, SET, SETD1A, SETD2, SF1, SF3A1, SF3A3, SF3B1, SF3B2, SF3B3, SF3B4, SFN, SFPQ, SFSWAP, SH3GL1, SHMT2, SHROOM1, SIN3A, SIRT1, SIX4, SKP1, SLAIN2, SLC1A5, SLC30A1, SLC39A14, SLC3A2, SLC4A1AP, SLK, SLTM, SMARCA2, SMARCA4, SMARCA5, SMARCAD1, SMARCC1, SMARCC2, SMARCD2, SMARCE1, SMC1A, SMC2, SMC3, SMC4, SMCHD1, SMG1, SMNDC1, SMS, SMTN, SMYD5, SNAP23, SNAP29, SND1, SNRNP200, SNRNP70, SNRPA, SNRPB2, SNRPE, SNRPN, SNW1, SNX1, SNX2, SON, SOX9, SP100, SPAG5, SPAG9, SPART, SPATS2, SPATS2L, SPDL1, SPECC1L, SPEN, SPR, SPTAN1, SPTBN1, SPTY2D1, SRGAP2, SRI, SRP68, SRPRA, SRRM2, SRRT, SRSF1, SRSF10, SRSF2, SRSF3, SRSF6, SRSF7, SRSF9, SS18, SSB, SSRP1, ST13, STAG2, STAM, STAM2, STAT1, STAT3, STAU1, STIP1, STK10, STRAP, STRN, SUGP1, SUGP2, SUGT1, SUMO1, SUMO2, SUPT16H, SUPT5H, SUPT6H, SVIL, SWAP70, SYF2, SYMPK, SYNCRIP, SYNE1, SYNE2, SYNPO, SYNRG, TACC1, TAF1, TAF15, TAF4, TAF6, TAGLN, TAGLN2, TARDBP, TARS1, TASOR, TASOR2, TBC1D4, TBCB, TBCD, TCEA1, TCERG1, TCF12, TCF20, TCOF1, TCP1, TEX10, TFG, TFIP11, TFRC, TGM1, TGM2, TGM3, THADA, THOC1, THOP1, THRAP3, THUMPD3, TIA1, TIAL1, TIPRL, TJAP1, TJP1, TJP2, TKT, TLE3, TLK2, TLN1, TLN2, TMEM263, TMOD3, TMPO, TMX3, TNPO1, TNRC6B, TNS1, TOM1, TOP1, TOP2A, TOP2B, TOR1AIP1, TOX4, TP53BP1, TPI1, TPM3, TPM4, TPR, TPT1, TPX2, TRA2A, TRA2B, TRAFD1, TRIM24, TRIM25, TRIM28, TRIM33, TRIO, TRIP11, TRIP12, TRIP13, TRIP6, TRMT1, TRRAP, TSG101, TSLIG3A, TSLIG3B, TSN, TSPYL5, TTC1, TUBA1C, TUBA3C, TUBAL3, TUBB, TUBB4B, TUBB6, TUFM, TWF1, TWF2, TXLNA, TXN, TXNDC5, TXNRD1, TYMS, U2AF2, U2SURP, UAP1, UBA1, UBA3, UBA6, UBAP2, UBAP2L, UBB, UBE2L3, UBE2O, UBE3A, UBE4B, UBFD1, UBQLN1, UBQLN2, UBQLN4, UBR4, UBR5, UBTF, UBXN1, UCHL3, UFC1, UFD1, UGDH, UGGT1, UGP2, UHRF1, UIMC1, UNC45A, UPF1, URB1, URI1, USO1, USP10, USP11, USP14, USP15, USP19, USP24, USP28, USP32, USP34, USP4, USP47, USP48, USP5, USP7, USP9X, UTP14A, UTP20, UTP3, UTRN, VAPA, VAPB, VARS1, VCL, VCP, VDAC1, VDAC2, VDAC3, VIM, VIRMA, VPS13C, VPS35, VTA1, WAPL, WASF1, WASF2, WBP11, WBP2, WDR1, WDR36, WDR43, WDR77, WNK1, WRNIP1, WTAP, XPO1, XPO5, XPO7, XRCC1, XRCC5, XRCC6, XRN2, YAP1, YARS1, YBX1, YBX3, YLPM1, YTHDF1, YWHAB, YWHAE, YWHAG, YWHAH, YWHAQ, YWHAZ, ZC3H13, ZC3H14, ZC3H15, ZC3H18, ZC3H4, ZC3HAV1, ZCCHC8, ZEB1, ZFR, ZG16B, ZHX2, ZMIZ1, ZMYM4, ZMYND8, ZNF148, ZNF185, ZNF207, ZNF217, ZNF281, ZNF318, ZNF326, ZNF609, ZNF638, ZNF687, ZPR1, ZW10, ZYX, ZZZ3

Column: 41467_2026_73882_MOESM4_ESM.xlsx-SILAC_Ratios-Gene_names
Genes (1437): AAK1, AARS1, AASDHPPT, AATF, ABCE1, ABCF1, ABI1, ABI2, ACACA, ACACB, ACIN1, ACLY, ACO1, ACP1, ACTA1, ACTB, ACTG1, ACTL6A, ACTN1, ACTN4, ACTR1A, ACTR2, ACTR3, ADAR, ADD1, ADNP, ADSL, AFDN, AFF4, AFG2A, AFTPH, AGFG1, AHCTF1, AHCY, AHNAK, AHNAK2, AHSA1, AIMP2, AIP, AKAP12, AKAP13, AKAP8, AKAP8L, AKAP9, ALCAM, ALDOA, ALDOC, ALMS1, ALYREF, AMPD2, ANKHD1, ANKRD17, ANLN, ANP32A, ANP32B, ANP32E, ANXA1, ANXA11, ANXA2, ANXA4, ANXA5, ANXA6, ANXA7, AP1G1, AP2B1, APEH, APEX1, API5, AQR, ARF4, ARFGAP1, ARFGEF1, ARG1, ARHGAP29, ARHGAP5, ARHGDIA, ARHGEF2, ARHGEF40, ARID1A, ARID1B, ARID2, ARID4B, ARK2N, ARVCF, ASAP1, ASCC3, ASNS, ASPSCR1, ATAD2, ATG3, ATG4B, ATIC, ATN1, ATP1A1, ATP5F1A, ATP5F1B, ATP6V1A, ATXN2, ATXN2L, AZGP1, BAG2, BAG3, BAG4, BAG5, BAG6, BAIAP2L1, BAX, BAZ1B, BAZ2A, BBX, BCAR1, BCAS2, BCCIP, BCL9, BCL9L, BCLAF1, BEND3, BICD2, BID, BIRC6, BLMH, BOD1L1, BOP1, BPTF, BRAT1, BRD10, BRD2, BRD4, BRD8, BUB3, BUD13, BZW1, C11orf58, C5orf22, C9orf78, CACUL1, CACYBP, CAD, CALB2, CALD1, CALM2, CALML5, CALR, CALU, CAMK1, CAND1, CANX, CAP1, CAP2, CAPN1, CAPN2, CAPNS1, CAPRIN1, CAPZA1, CAPZB, CARS1, CASK, CASP14, CASP3, CAST, CAT, CAV1, CAVIN1, CBX3, CCAR1, CCAR2, CCDC186, CCDC6, CCDC86, CCDC88A, CCNK, CCNT1, CCT2, CCT3, CCT4, CCT5, CCT6A, CCT7, CCT8, CD2AP, CD2BP2, CD44, CDC37, CDC5L, CDCA2, CDK11A, CDK12, CDK5RAP2, CDK6, CDKN2AIP, CDSN, CDV3, CELF1, CENPB, CENPF, CEP131, CEP170, CEP85, CFL1, CHAMP1, CHD1, CHD4, CHD6, CHD8, CHERP, CIAPIN1, CIC, CIP2A, CKAP4, CKAP5, CKB, CLASP1, CLASP2, CLIC1, CLIC4, CLINT1, CLIP1, CLIP2, CLSPN, CLTA, CLTC, CLUH, CNN2, CNN3, CNOT1, CNOT12, COL1A1, COL1A2, COL6A1, COPB1, COPS3, CPNE1, CPNE3, CPOX, CPPED1, CPSF1, CPSF3, CPSF6, CPSF7, CREB1, CREBBP, CRKL, CRYBG3, CSDE1, CSE1L, CSNK2A1, CSRP1, CSTA, CSTF1, CSTF2, CSTF3, CTBP1, CTBP2, CTCF, CTDP1, CTDSPL2, CTNNA1, CTNNB1, CTNNBL1, CTNND1, CTPS1, CTSD, CTTN, CTTNBP2NL, CUL2, CUL3, CUL4A, CUL4B, CUX1, CWC22, CWC27, CWF19L1, CYFIP1, CYFIP2, CYP51A1, DAXX, DBN1, DBNL, DCAF1, DCD, DCTN1, DCTN2, DCTN4, DDB1, DDB2, DDOST, DDX1, DDX17, DDX18, DDX21, DDX27, DDX39A, DDX39B, DDX3X, DDX42, DDX46, DDX5, DEK, DENR, DFFA, DGCR8, DHX15, DHX16, DHX38, DHX9, DIAPH1, DIDO1, DIS3, DLG1, DLGAP5, DNAJA1, DNAJC7, DNAJC8, DNAJC9, DNM1L, DNM2, DNMBP, DNMT1, DNTTIP2, DOCK7, DPF2, DPP3, DPYSL2, DPYSL3, DSC1, DSG1, DSG2, DSP, DST, DSTN, DUT, DYNC1H1, DYNC1LI1, EBNA1BP2, ECE1, ECPAS, EDC4, EEA1, EEF1A2, EEF1B2, EEF1D, EEF1G, EEF2, EFHD2, EFL1, EFTUD2, EGR1, EHD4, EIF2AK2, EIF2S1, EIF3A, EIF3B, EIF3C, EIF3E, EIF3F, EIF3G, EIF3J, EIF3L, EIF4A1, EIF4A2, EIF4A3, EIF4B, EIF4ENIF1, EIF4G1, EIF4G2, EIF4H, EIF5, EIF5A, EIF5B, ELAVL1, ELOA, ELP1, EMD, EMSY, ENO1, EP300, EPB41L2, EPB41L3, EPHA2, EPRS1, EPS15, EPS15L1, EPS8L2, ERC1, ERCC6L, ERO1A, ERP29, ERP44, ESF1, ESYT1, ETF1, EWSR1, EXOSC10, EYA3, EZR, FADS2, FAF1, FAM114A1, FAM120A, FAM50A, FANCI, FASN, FBXO22, FDPS, FEN1, FHL1, FHL2, FIP1L1, FKBP10, FKBP15, FKBP4, FKBP9, FLII, FLNA, FLNB, FLNC, FMC1, FN1, FNBP4, FOSL1, FOSL2, FOXK1, FRYL, FSCN1, FTO, FUBP1, FUBP3, FUS, FXR1, G3BP1, G3BP2, G6PD, GABPA, GALE, GANAB, GAPDH, GAPVD1, GART, GATAD2A, GATAD2B, GBE1, GBF1, GCC2, GCLC, GCN1, GDI2, GEMIN5, GFPT1, GIGYF1, GIGYF2, GIPC1, GLO1, GLRX3, GMPS, GNAI2, GNAI3, GOLGA2, GOLGA3, GOLGA4, GOLGB1, GOT2, GPATCH1, GPATCH4, GPD2, GPHN, GPKOW, GRIPAP1, GSDMA, GSDME, GSPT1, GSR, GSTO1, GSTP1, GTF2E1, GTF2F1, GTF2F2, GTF2H1, GTF2I, GTF3C1, GTF3C4, H1-0, H1-2, H2AC20, H2AX, H2BC15, H3-3B, H4C1, HAL, HARS1, HAT1, HAUS6, HBA2, HCFC1, HDAC1, HDAC2, HDGF, HDGFL2, HDLBP, HEATR1, HECTD1, HERC4, HEXIM1, HGS, HIP1R, HIRIP3, HK1, HMG20A, HMGB1, HMGB2, HMGCS1, HMOX2, HNRNPA0, HNRNPA1, HNRNPA2B1, HNRNPA3, HNRNPAB, HNRNPC, HNRNPD, HNRNPDL, HNRNPF, HNRNPH1, HNRNPH2, HNRNPH3, HNRNPK, HNRNPL, HNRNPM, HNRNPR, HNRNPU, HNRNPUL1, HSF1, HSP90AA1, HSP90AB1, HSP90B1, HSPA1B, HSPA4, HSPA5, HSPA6, HSPA8, HSPA9, HSPB1, HSPD1, HSPH1, HTATSF1, HTT, HUWE1, HYOU1, IARS1, ICE1, IDH1, IGBP1, IGF2BP2, IGF2BP3, IGF2R, IK, IKBIP, IKBKG, IL18, ILF2, ILF3, ILKAP, IMPDH1, IMPDH2, INCENP, INF2, INTS1, IPO4, IPO5, IPO7, IPO9, IQGAP1, IREB2, IRF2BP1, IRF2BP2, IRF2BPL, IRGQ, IST1, ISY1, ITGA2, ITGA3, ITGB1, ITPRID2, IWS1, JMJD1C, JPT2, JUN, JUNB, JUND, JUP, KDM1A, KDM3B, KHDC4, KHDRBS1, KHDRBS3, KHSRP, KIAA1217, KIAA1671, KIF11, KIF13B, KIF23, KIF2A, KIF2C, KIF4A, KIF5B, KLC1, KLC2, KLC4, KNL1, KPLCE, KPNA2, KPNA3, KPNA4, KPNA6, KPNB1, KRI1, KRT18, KRT19, KRT2, KTN1, LAMB1, LAMC1, LAMP1, LANCL1, LANCL2, LARP1, LARP4, LARS1, LAS1L, LASP1, LCN1, LDHA, LDHB, LEO1, LGALS1, LGALS3, LGALS7, LIG1, LIG3, LIMA1, LIMCH1, LIMS4, LLGL1, LMNA, LMNB1, LMNB2, LMO7, LNPEP, LOC102724594, LPP, LRP1, LRPPRC, LRRC59, LRRFIP1, LRRFIP2, LTA4H, LTF, LTN1, LTV1, LUC7L3, LUZP1, LYAR, LYZ, MACF1, MAD1L1, MAGEA4, MAGEB2, MAGEC1, MAGED2, MAP1A, MAP1B, MAP3K4, MAP4, MAP7D1, MAPK1, MAPRE1, MASTL, MAT2A, MATR3, MAVS, MCCC1, MCM2, MCM3, MCM4, MCM5, MCM6, MCM7, MCMBP, MDC1, MDH2, MDN1, MED1, MED12, MED13, MED15, MEF2D, METAP1, METTL3, MFAP1, MGA, MIA2, MIA3, MIDEAS, MIER1, MKI67, MLH1, MOV10, MPHOSPH10, MPRIP, MRE11, MSH2, MSH6, MSN, MTA2, MTCH2, MTCL1, MTHFD1, MTREX, MYG1, MYH10, MYH14, MYH9, MYL6, MYO1C, MYO9B, NAA15, NAA30, NAB1, NAF1, NAGK, NAMPT, NAP1L1, NAP1L4, NAPG, NASP, NCAPD2, NCAPG, NCAPH, NCBP1, NCBP3, NCCRP1, NCOA1, NCOA3, NCOA5, NCOR1, NCOR2, NCSTN, NDC80, NDRG1, NECTIN2, NEDD4L, NELFA, NELFCD, NELFE, NES, NEXN, NF1, NFAT5, NFIC, NFKB2, NFYA, NFYC, NIBAN2, NIPBL, NME1, NMT1, NNMT, NOL8, NOLC1, NONO, NOP58, NOVA2, NPEPPS, NPLOC4, NPM1, NR3C1, NRDC, NRF1, NSD3, NSFL1C, NSRP1, NSUN2, NT5DC1, NUCLEOLIN, NUDC, NUDCD1, NUDT21, NUDT5, NUF2, NUFIP2, NUMA1, NUP153, NUP155, NUP205, NUP214, NUP43, NUP50, NUP62, NUP85, NUP98, NXF1, OCIAD2, OGFR, OGT, OLA1, OTUB1, OTUD5, P4HA1, P4HB, PABPC1, PABPC4, PABPN1, PACSIN2, PAF1, PAICS, PAIP1, PAK1, PALLD, PALM2AKAP2, PAPSS1, PARD3, PARN, PARP1, PAXBP1, PBK, PBRM1, PC, PCBP1, PCBP2, PCCA, PCF11, PCM1, PCMT1, PCNA, PDCD11, PDCD6, PDCD6IP, PDE4DIP, PDIA3, PDIA4, PDIA6, PDLIM4, PDLIM7, PDS5A, PDS5B, PEAK1, PEBP1, PEF1, PELP1, PEPD, PES1, PFAS, PFKP, PFN1, PGAM2, PGD, PGK1, PHACTR4, PHAX, PHF3, PHGDH, PIGR, PIK3C2A, PIP, PITPNB, PKM, PLCB3, PLCG1, PLEC, PLEKHO2, PLIN3, PLOD2, PLOD3, PLPBP, PLRG1, PLS3, PML, POGZ, POLA1, POLD1, POLE, POLR1A, POLR1C, POLR1E, POLR2A, POLR2B, POP1, POTEE, PPA1, PPFIBP1, PPIA, PPIB, PPID, PPIE, PPIL4, PPM1G, PPP1CB, PPP1R10, PPP1R11, PPP1R12A, PPP1R18, PPP1R7, PPP1R9A, PPP1R9B, PPP2CA, PPP2R1A, PPP2R2A, PPP2R5E, PPP4C, PPP4R1, PPP4R2, PPP4R3A, PPP5C, PPP6R2, PPP6R3, PQBP1, PRCC, PRDX1, PRDX2, PRDX4, PRDX6, PREP, PRIM2, PRKAA1, PRKCSH, PRKDC, PRMT1, PRMT5, PRPF19, PRPF31, PRPF4, PRPF40A, PRPF6, PRPF8, PRR12, PRRC2A, PRRC2B, PRRC2C, PSMB5, PSMC2, PSMC3, PSMC6, PSMD1, PSMD11, PSMD12, PSMD13, PSMD2, PSMD4, PSMD5, PSMD6, PSMD9, PSME1, PSME2, PSME3, PSME3IP1, PSME4, PSMF1, PSPC1, PTBP1, PTGS2, PTPA, PTPN1, PTPN11, PTPN12, PTPN2, PTPN23, PUF60, PUM1, PUS1, PUS7, PXN, PYGB, QKI, QRICH1, QSER1, R3HDM1, RAB11A, RAB5C, RAB7A, RABEP1, RABGAP1, RAC1, RACK1, RAD23B, RAI14, RALY, RAMAC, RAN, RANBP1, RANBP2, RANBP3, RANBP9, RANGAP1, RARS1, RB1, RBBP4, RBBP6, RBBP7, RBFOX2, RBM10, RBM12, RBM12B, RBM14, RBM15, RBM17, RBM19, RBM25, RBM26, RBM27, RBM39, RBM4, RBM5, RBM6, RBM8A, RBMX, RCC2, RCN1, RCOR1, RECQL, RECQL4, RELA, REXO2, RFC1, RFC2, RFC3, RFC4, RFX1, RIF1, RING1, RIPK1, RNF20, RNF213, RNF214, RNF25, RNF40, RNH1, RNMT, ROCK1, ROCK2, RPA1, RPA2, RPAP1, RPAP3, RPL4, RPN1, RPRD1B, RPRD2, RPS12, RPS3, RPS3A, RPS4X, RPS6KA3, RPSA, RRBP1, RRM1, RRM2, RRM2B, RRP12, RRP9, RSBN1, RSF1, RTCB, RTF1, RTF2, RTN3, RTN4, RTRAF, RUVBL1, RUVBL2, S100A7, S100A8, S100A9, SAE1, SAFB, SAFB2, SAMD4A, SAMD4B, SAP130, SAP30BP, SART1, SART3, SBSN, SCAF11, SCAF4, SCAMP3, SCN11A, SCRIB, SCRN1, SEC16A, SEC24A, SEC24B, SEC24C, SEC24D, SEC31A, SEPHS1, SERBP1, SERPINB12, SERPINB3, SERPINB8, SERPINH1, SET, SETD1A, SETD2, SF1, SF3A1, SF3A3, SF3B1, SF3B2, SF3B3, SF3B4, SFN, SFPQ, SFSWAP, SH3GL1, SHMT2, SHROOM1, SIN3A, SIRT1, SIX4, SKP1, SLAIN2, SLC1A5, SLC30A1, SLC39A14, SLC3A2, SLC4A1AP, SLK, SLTM, SMARCA2, SMARCA4, SMARCA5, SMARCAD1, SMARCC1, SMARCC2, SMARCD2, SMARCE1, SMC1A, SMC2, SMC3, SMC4, SMCHD1, SMG1, SMNDC1, SMS, SMTN, SMYD5, SNAP23, SNAP29, SND1, SNRNP200, SNRNP70, SNRPA, SNRPB2, SNRPE, SNRPN, SNW1, SNX1, SNX2, SON, SOX9, SP100, SPAG5, SPAG9, SPART, SPATS2, SPATS2L, SPDL1, SPECC1L, SPEN, SPR, SPTAN1, SPTBN1, SPTY2D1, SRGAP2, SRI, SRP68, SRPRA, SRRM2, SRRT, SRSF1, SRSF10, SRSF2, SRSF3, SRSF6, SRSF7, SRSF9, SS18, SSB, SSRP1, ST13, STAG2, STAM, STAM2, STAT1, STAT3, STAU1, STIP1, STK10, STRAP, STRN, SUGP1, SUGP2, SUGT1, SUMO1, SUMO2, SUPT16H, SUPT5H, SUPT6H, SVIL, SWAP70, SYF2, SYMPK, SYNCRIP, SYNE1, SYNE2, SYNPO, SYNRG, TACC1, TAF1, TAF15, TAF4, TAF6, TAGLN, TAGLN2, TARDBP, TARS1, TASOR, TASOR2, TBC1D4, TBCB, TBCD, TCEA1, TCERG1, TCF12, TCF20, TCOF1, TCP1, TEX10, TFG, TFIP11, TFRC, TGM1, TGM2, TGM3, THADA, THOC1, THOP1, THRAP3, THUMPD3, TIA1, TIAL1, TIPRL, TJAP1, TJP1, TJP2, TKT, TLE3, TLK2, TLN1, TLN2, TMEM263, TMOD3, TMPO, TMX3, TNPO1, TNRC6B, TNS1, TOM1, TOP1, TOP2A, TOP2B, TOR1AIP1, TOX4, TP53BP1, TPI1, TPM3, TPM4, TPR, TPT1, TPX2, TRA2A, TRA2B, TRAFD1, TRIM24, TRIM25, TRIM28, TRIM33, TRIO, TRIP11, TRIP12, TRIP13, TRIP6, TRMT1, TRRAP, TSG101, TSLIG3A, TSLIG3B, TSN, TSPYL5, TTC1, TUBA1C, TUBA3C, TUBAL3, TUBB, TUBB4B, TUBB6, TUFM, TWF1, TWF2, TXLNA, TXN, TXNDC5, TXNRD1, TYMS, U2AF2, U2SURP, UAP1, UBA1, UBA3, UBA6, UBAP2, UBAP2L, UBB, UBE2L3, UBE2O, UBE3A, UBE4B, UBFD1, UBQLN1, UBQLN2, UBQLN4, UBR4, UBR5, UBTF, UBXN1, UCHL3, UFC1, UFD1, UGDH, UGGT1, UGP2, UHRF1, UIMC1, UNC45A, UPF1, URB1, URI1, USO1, USP10, USP11, USP14, USP15, USP19, USP24, USP28, USP32, USP34, USP4, USP47, USP48, USP5, USP7, USP9X, UTP14A, UTP20, UTP3, UTRN, VAPA, VAPB, VARS1, VCL, VCP, VDAC1, VDAC2, VDAC3, VIM, VIRMA, VPS13C, VPS35, VTA1, WAPL, WASF1, WASF2, WBP11, WBP2, WDR1, WDR36, WDR43, WDR77, WNK1, WRNIP1, WTAP, XPO1, XPO5, XPO7, XRCC1, XRCC5, XRCC6, XRN2, YAP1, YARS1, YBX1, YBX3, YLPM1, YTHDF1, YWHAB, YWHAE, YWHAG, YWHAH, YWHAQ, YWHAZ, ZC3H13, ZC3H14, ZC3H15, ZC3H18, ZC3H4, ZC3HAV1, ZCCHC8, ZEB1, ZFR, ZG16B, ZHX2, ZMIZ1, ZMYM4, ZMYND8, ZNF148, ZNF185, ZNF207, ZNF217, ZNF281, ZNF318, ZNF326, ZNF609, ZNF638, ZNF687, ZPR1, ZW10, ZYX, ZZZ3
